Paper: PMC11098854
Source: Rummagene, which extracts columns of genes from supplementary tables. Genes are given as human symbols even where the study used another organism, and not in the table's order.

Column: main.nxml-Table_1-Gene_name
Genes (5): SLC25A17 PIP4K2A SLC10A2 PTGIS THRSP
